Paper: PMC3511341
Source: Rummagene, which extracts columns of genes from supplementary tables. Genes are given as human symbols even where the study used another organism, and not in the table's order.

Column: pone.0050690.s008.docx-0-Gene
Caption: using the ABI Prism 7900HT Sequence Detection System (Applied Biosystems). For primer sequences see **Table S1**  Primer sequences for real time PCR.(DOCX)  Click here for additional data file
Genes (9): ABCA2, ABCG2, EGFR, GAPDH, MAPK1, MAPK3, MAPK8, SOX2, STAT3
